Source: Rummagene, which extracts columns of genes from supplementary tables. Genes are given as human symbols even where the study used another organism, and not in the table's order.

Genes (324): A2ML1, AARS1, ACP4, ACSL5, ADH5, ADH7, ADIPOQ, AGT, AIMP1, ALOX15, AMPH, AMTN, ANGPT2, APOH, AQP2, AQP4, AQP8, ATP4A, BMP10, BMP15, BPI, BPIFA1, BPIFA2, BPIFB1, C1QA, C1QC, CASK, CASR, CCAR1, CCL1, CCL11, CCL13, CCL14, CCL15, CCL16, CCL17, CCL18, CCL2, CCL20, CCL21, CCL22, CCL23, CCL24, CCL26, CCL27, CCL28, CCL3, CCL4, CCL5, CCL7, CCL8, CD8B, CDNF, CENPB, CHD4, CLCF1, CMTM5, CNTF, COL17A1, CRYGD, CRYZL1, CSF1, CSF2, CSF3, CSN3, CTF1, CX3CL1, CXCL1, CXCL11, CXCL12, CXCL13, CXCL14, CXCL16, CXCL17, CXCL3, CXCL5, CXCL9, CYP11A1, CYP17A1, CYP1A2, CYP21A2, CYP2A13, DDC, DKK1, DLAT, DLST, DPYSL5, DSC2, DSG3, DST, EGFL6, EGFL7, ELAVL2, ELAVL3, ELAVL4, ENAM, ENTPD1, EPO, ESRRA, EXOSC10, EXOSC9, F13A1, FAM20A, FAM3B, FAM3C, FAM3D, FGF1, FGF10, FGF14, FGF18, FGF19, FGF2, FGF21, FGF23, FGF4, FGF6, FTCD, GABBR2, GAD1, GARS1, GDNF, GFAP, GPI, GPR15LG, GRIA1, GRIN2A, GRIN2B, GRIN3A, GRN, GZMB, HARS1, HBEGF, HDC, HGF, HMGCR, HNRNPA2B1, ICA1, ICOS, IFNA10, IFNA14, IFNA16, IFNA17, IFNA21, IFNA6, IFNA7, IFNA8, IFNAR1, IFNB1, IFNE, IFNK, IFNL1, IFNL2, IFNL3, IFNL4, IGF1, IGF2, IL11, IL12A, IL12B, IL13, IL15, IL16, IL17B, IL17C, IL17D, IL18, IL19, IL1A, IL1B, IL1RN, IL2, IL20, IL21, IL23A, IL24, IL25, IL27, IL31, IL32, IL33, IL34, IL36A, IL36B, IL36G, IL36RN, IL37, IL38, IL4, IL5, IL7, INHBA, INHBB, INHBC, JUP, KCNRG, KHDC3L, KLHL11, KLK4, LAMB3, LAMC1, LEP, LIF, LRRC32, MAGEB2, MANF, MBP, MIF, MMP2, MMP20, MMP3, MOG, NARS1, NGF, NLRP5, NMI, NRG4, NUP210, NUP62, OCM, OCM2, ODAM, OSM, PCNA, PDGFA, PDGFB, PDHA1, PF4, PKP1, PNMA2, PNMA5, POLR3A, PPARG, PPBP, PROC, PRTN3, PTN, PTPRN, PTPRN2, PVALB, RARB, RARS2, RBM38, RBM46, RBP7, RETN, RFX6, RNF111, RO60, RPLP0, RPLP1, RPLP2, RXRA, SAE1, SEMA4D, SERPINB4, SERPINC1, SFN, SLURP1, SMAD3, SNRNP70, SNRPA, SNRPB, SNRPC, SNRPD2, SNRPD3, SOX1, SOX10, SP100, SPCS2, SPTAN1, SRP54, SRP68, SRP72, SSB, ST6GALNAC5, SUMO3, SYAP1, TAFA5, TARS2, TDRD6, TFAP2B, TFF1, TG, TGFB1, TGM3, TGM5, TGM6, TGM7, TH, THPO, TMEFF1, TMPRSS11D, TNF, TNFRSF11B, TNFSF10, TNFSF11, TNFSF12, TNFSF13, TNFSF13B, TNFSF14, TNFSF15, TNFSF18, TOP1, TPH1, TPO, TRA, TRIM21, TRIM50, TSGA10, TSLP, TTN, UBA2, UGP2, VEGFA, VEGFB, VEGFC, VEGFD, VIM, VSTM1, XCL1, XRCC5, XRCC6, ZIC4, ZNF300
Column: jem_20260268_tables3.xlsx-Fig1A_Raw_data_MFI-Antigen; jem_20260268_tables3.xlsx-Fig1A_source_data-Antigen; jem_20260268_tables3.xlsx-FigS1_source_data-Antigen

Genes (143): ACTB, ALOX5AP, ANKRD12, ANXA6, AP2S1, APRT, ARL6IP5, ARMC9, ARPC1B, ARPC5, ATP5F1E, ATP5IF1, ATP5MC2, ATP6V0E1, BACH1, BANF1, CD79B, CD81, CD83, CNOT2, CORO1A, COX6B1, CRIP1, CSK, CTSH, CXCR4, CXCR5, CYB561A3, CYBA, CYBC1, CYTIP, ECH1, ECHS1, EEF1A1, EZR, FCGR2B, FGR, GRHPR, GRN, H1-4, HLA-B, HNRNPA1, HNRNPA2B1, HSBP1, IFI30, IFIT3, IFITM1, IFITM2, ITGB2, JUNB, JUND, KMT2E, KRTCAP2, LAMTOR1, LAMTOR4, LBH, LSP1, LY6E, LY9, MIDN, MIF, MT-ATP6, MT-ATP8, MT-CO1, MT-CO3, MT-CYB, MT-ND1, MT-ND2, MT-ND3, MT-ND4, MT-ND4L, MT-ND5, MT-ND6, MX1, MYL6, NR4A1, NR4A2, NSMCE1, OAZ1, ODC1, P2RX5, PDCD6, PDE3B, PDE4B, PER1, PFN1, PGLS, PLEK, POLD4, PPDPF, PPP1R14A, PPP2R1A, PRDM2, PSMB10, PSMB9, PTMA, PTPN6, PTPRCAP, PYCARD, RAC2, RBM38, RGS1, RGS2, RPL17, RPL21, RPL22, RPL34, RPL35A, RPL41, RPL9, RPS10, RPS14, RPS27, RPS29, RPS3, RPS6, S100A11, SH3BGRL3, SLC2A3, SPIB, SYTL1, TALDO1, TAMALIN, TFEB, TMEM179B, TMEM258, TMSB4X, TRAF3, TRAPPC1, TSPAN3, TSPOAP1, TXNRD1, UBALD2, UBC, UBE2L6, UCP2, UPF2, UQCR10, VIM, VSIR, ZFP36, ZFP91, ZNF331
Column: jem_20260268_tables4.xlsx-FigS3E-G-Fig_S3E_DEGs_of_IFN-α2-tetramer-positive_non-naïve_B_cells_in_aIFN_COVID-19_compared_with_healthy

Genes (38): ARMC9, CD53, CNOT2, EEF1A1, HLA-A, HLA-DRA, HLA-G, IFITM1, IL2RG, MAX, MEF2C, MS4A1, MT-ATP6, MT-ATP8, MT-CO1, MT-CO2, MT-CO3, MT-CYB, MT-ND1, MT-ND2, MT-ND3, MT-ND4, MT-ND4L, MT-ND5, MT-ND6, PPDPF, RPL17, RPL22, RPL30, RPL34, RPL41, RPL6, RPL7, RPS12, RPS27, TXNRD1, UBC, ZNF207
Column: jem_20260268_tables4.xlsx-FigS3E-G-Fig_S3F_DEGs_of_IFN-α2-tetramer-positive_non-naïve_B_cells_in_aIFN-_COVID-19_compared_with_healthy

Genes (82): ACTB, ACTG1, AIM2, ALOX5AP, ANKRD11, ANXA2, ARL6IP5, ARPC1B, ARPC5, ATP6V0E1, B2M, BACH1, BCL3, BCLAF1, CD79B, CD81, CD83, CORO1A, CSK, CYBA, CYBC1, DBNL, DDX21, DYNLL1, EIF1, EZR, FCMR, FCRLA, FLI1, GET3, HLA-B, HLA-DRB1, HLA-DRB5, HLA-F, IFI30, IFITM2, IRF2, JUND, KMT2E, LAT2, LBH, MRPL20, MS4A1, NDUFS7, OAZ1, PDE4B, PELI1, PER1, PFKL, PIM3, PLEK, PRDM2, PSMB9, PTMA, PTPN6, PTPRCAP, PYCR2, RAB30, RAC2, RBM38, REL, RELB, RGS2, RPS26, RPS4Y1, RPS9, S100A11, SCIMP, SMCHD1, SMIM14, SPIB, STX7, TLR10, TMSB4X, TRADD, TRAF3IP3, UBALD2, UBC, UQCR10, VIM, WBP1L, ZNF331
Column: jem_20260268_tables4.xlsx-FigS3E-G-Fig_S3G_DEGs_of_IFN-α2-tetramer-positive_non-naïve_B_cells_in_APS-1_compared_with_healthy

Paper: PMC13729907
